Source: Rummagene, which extracts columns of genes from supplementary tables. Genes are given as human symbols even where the study used another organism, and not in the table's order.

Genes (1572): ORC6 CXXC5 CLDN4 SFT2D2 P2RY6 USP15 LY96 EVL STMN1 LPAR6 ISLR SELENOS RANBP1 USF2 MAT2A PIK3AP1 PLAGL1 THBS2 NAA38 ZNF683 DUSP2 TMEM243 EPS8 ST6GALNAC4 RPS17 NRP1 RNASE6 RPS11 RB1 PDGFRB ALDOA BAG3 GRSF1 RAB11FIP1 GYPC SNX2 DUSP6 FBLN1 MAT2B FN1 TXNDC15 SMC6 LCP2 COL5A1 CLEC4C CALD1 SDCBP NOPCHAP1 SCARB2 MYADM SRP9 SEMA7A IDH2 CD6 LTB STOM TMED3 UQCRH CD53 APOBEC3G GZMK RPS23 CRIM1 S100A16 ANP32B CALML5 LSM5 CCDC85B TIMP2 CCDC50 MCAM TNIP1 SPTBN1 NSD3 C1QB ITM2A NCOR1 CXCL14 RAD21 MAGED2 FUCA1 RALGPS2 ARHGAP24 FGF7 ATP5MJ NAMPT KCTD5 VCAN CLDN5 SUB1 C3AR1 GNS COX5A PMAIP1 PLK1 ISG15 GPX4 ASS1 IFI27 CD2 NAIP RPS15A IRF4 AEBP1 CHAF1A LAMA4 RPL6 RGL1 HSP90AB1 PSME1 PPP1R14B FGFR1 LUZP1 ARID5B HYAL2 RBPJ ACKR1 ITGA6 PERP EPCAM TTYH3 PODXL PPT1 FCGR3A CD38 CLEC4A GZMH ARL6IP1 STAT3 ISYNA1 DEK IGFBP5 GLT8D2 CD33 IFI16 FXYD1 PTPRE DKK3 RPA3 SEC14L1 ASAH1 CRYAB LILRA4 GPR34 CD69 COX8A CD3E TPBG COL4A2 MT-CO3 CDKN1A SGCE MCM3 CTLA4 LDHB PTPRS RPL14 GNG10 RAB11A MMP2 SOCS1 RHOV SBDS MAFB PPM1G RCN3 GABARAPL2 TNFRSF4 HSPA5 PARK7 LSM4 CAVIN1 PLK2 PELI1 HLA-DQA2 SOD2 HCK CSRP1 EFEMP1 GJA4 DAZAP2 CTSS CFD RPL11 CCDC69 TSC22D3 CDKN3 MRC2 HMG20B SMIM3 FCGRT RHOF CNP HMGN2 NECTIN4 SIVA1 TUBA4A SPON2 RGS10 FEZ2 LPP CERCAM DNPH1 HLA-DMA DUSP5 BIRC5 CREM CD79A TMEM98 SELENOM YBX3 MS4A7 ZNF593 RAMP3 POSTN MALL CD248 DNASE1L3 PLAAT3 SH2B3 WWTR1 NUDT1 PPP1R14A PLTP GPM6B MYO1B GPR65 ITM2C TPM1 JUNB NCF1 NHERF1 ATP6V0B TRIM22 FCHSD2 SAMHD1 APOE IGF1 CAVIN2 HMOX1 CEBPB PLSCR1 CLIC3 DCTPP1 PRNP BMPR2 NDUFB4 CCND1 FLNA UBE2S JAM2 ERG TUBA1A CENPU PRDX4 FTH1 FRZB CCNB2 CD163 EML4 FCMR DSP PRSS23 PCNA SKAP1 HVCN1 RAB20 YBX1 MMRN2 EZH2 SRP14 FYN CXCR4 SLC7A7 ZNF385A IL2RG TSPAN4 IRF8 ELF3 RAB31 PSMB8 C5orf15 HLA-E S100A14 PHGDH ANXA1 MXRA8 TBXAS1 NR2F2 CTSW MT1E NR4A1 SYTL3 SEL1L3 F13A1 P2RY14 CTNNB1 RAC2 CST7 KLF2 APOC1 SMC4 TOMM20 TNFRSF21 MAST4 SOX4 MIF CCT3 SNX9 BMP2K ARHGAP9 MIF4GD PSAP CENPW TFRC MYCBP2 MGAT1 RHOH IDH3A GZMA DAB2 LAPTM4A SPI1 TUBB4B ADGRF5 SRPRA CYB561A3 HOPX SHD LAIR1 GNAI2 CTSD MARCKS BTG3 SLC16A3 MBP IFNGR2 PPIF ABHD15 CLDN3 ANXA6 PPP1R2 CCL5 CPQ MTRES1 HES1 SRPX RGS2 CLU IGFBP4 CD79B CD99 KRT7 IL2RB RPL21 FABP5 HLA-C MFSD1 TSTD1 POU2AF1 CYTH4 FAP CTSZ TM4SF18 VAMP8 PDGFRL ACP5 ILF2 RPS27 DSE PTN MEF2C NIBAN3 LBH TSPAN13 CLEC11A FLT3LG RPS27A CCNH CARD11 CTSB IL7R TOP2A GNA13 CENPA CCND3 PPP1R12A CRACR2B ZC3HAV1 NASP RAMP2 RNASEH2A AKAP13 CDCA5 RPS4X SOD3 DYNC2I2 PACSIN1 ENAH UBE2T EMP2 PLAC8 PEA15 TAGLN MLF2 POU2F2 GATA3 CD34 ARL6IP5 SPARCL1 PCLAF PKMYT1 PLEKHO1 TNFAIP2 EFHD1 ANKRD12 SMC2 PCBD1 AP2S1 COL1A2 PRDX5 NHERF2 SERPINH1 ADAM15 CD93 RDX TPI1 HMGB3 RUNX1T1 ERLEC1 PLPP2 SMCHD1 DUT ZFP36 TIMP3 RPS14 SMCO4 FPR1 SH3BGRL3 ARPC3 ILK RHBDD2 ADAMTS1 CAV1 KRTCAP3 TMEM204 SNRPD1 EGR1 NUCKS1 HCST H1-0 SMIM14 GAA CEBPD FERMT3 RPL34 SPCS3 MPEG1 MGST1 NDUFA13 ANXA2 NUPR1 APOBEC3C RORA DCK TMEM176B PARP14 SIT1 GBP5 COL12A1 CD68 SWAP70 CDC42EP3 HINT1 HLA-DQB1 MAN2B1 ARPC5 RPS13 SSPN FLT1 BLVRB IFI27L2 ANXA11 H4C3 C12orf75 RNF213 SLC43A2 HSPA1A LY6E HLA-DPB1 SNRPE PPA1 MRPL33 TPM4 XBP1 DNAJA1 PDK4 PRRX1 CELF2 SNCG LIMA1 MFAP2 TUBA1B DNAJC1 SRGN LSM2 CALU MCL1 PTTG1 FAM53C C1QC MYC SYNGR2 NFKBID ESAM CD3G EIF4EBP1 SPTSSA TMEM59 NDFIP1 HEBP2 GZMM TNFAIP6 NNMT SERPINB1 MUCL1 CYSTM1 HCLS1 MARCKSL1 RAB32 ELL2 PTGDS ATP6V1B2 ABCA1 IFITM1 SPINT1 CAPZA2 HEXB RPL31 ADAM28 HLA-DPA1 CAV2 FOLR2 ZWINT NDUFS5 CSTB KIF20B FOXP3 MTUS1 CD300A ACTR2 HBEGF SH3KBP1 RAC1 CKB PALMD COL6A3 CALM3 LGALS9 KRT19 LPXN AP1B1 EMP1 LSR FXYD5 GIMAP4 EPSTI1 ECM1 TNFAIP1 HNRNPH1 NACA DERL3 SLBP IER3 ICAM2 CRABP2 PRDX6 CDH11 CD8B MPC2 SFRP1 CHCHD2 ETV6 MGST3 GCSH IFITM3 H1-4 HMGB1 HLA-DRA NFIC RPL10 RPS29 TUBB6 FXYD3 CDCA4 CDC37 RBPMS MYH9 CD74 FKBP2 ZNF331 ATP1A1 NOTCH4 LHFPL6 PDGFRA RUNX2 POLD2 REL ZBTB20 TRABD DUSP23 RAB13 CCDC186 MS4A6A ATP1B3 ALDH2 TM4SF1 ATP6AP2 MMP14 CDK2AP2 RAB34 COXFA4 RPLP2 IL2RA NEDD9 PLIN2 EEF1A1 MAF ACSL1 CALCRL ARL4A CD84 SDF2L1 DCXR IL32 FBLN2 FBLN5 INSIG1 SLA CRELD2 CNPY3 TSC22D1 DDX3X CD151 LAMB1 TERF2IP RPSA HSPD1 YPEL5 ASPM COL14A1 RALY MRC1 DNAJB1 ACTN1 ZFP36L2 PDE4B PPP2R5C NFIB NHP2 H3-3A SFN RPL22 RPL30 EEF1D MRPL17 ID1 FKBP1A USP1 KRT18 NRP2 CD96 CCDC80 CIRBP LAP3 VSIR MAPKAPK2 RPL13 VPREB3 PTPN6 PPM1K OSTC RPL19 NUCLEOLIN ANAPC11 BTG2 TXNIP TNFSF10 PTP4A3 APOD WIPF1 RND3 PLP2 PTPN22 LDB2 TK1 SEC62 RPS6 LAMP5 BZW2 YWHAH RCSD1 THBD LST1 COL4A1 BAMBI CCDC88A LYSMD2 TTC39C SEC61G S100A11 CLDN7 NDUFB9 GINS2 CD8A CBLB KDR APP RPS12 MKI67 C1orf162 UCP2 CLEC7A COL18A1 HMGA1 COXFA4L2 EHF COL15A1 IL1B CMTM6 GRB2 INPP4A CBX3 CSK GAS6 PGF SELENOW PRF1 MRPS6 AIF1 TCF4 ATP6V0C SIRPA CSTA ARHGDIB PSMB10 NUSAP1 OPN3 TCEAL8 ADIRF ZBP1 BGN CD59 PLAAT4 TIMP1 IER5 MXRA5 TRAF4 NSMCE4A BCL11A FSTL1 TFEC PKM NDRG1 CDC42EP1 PTMS BEX3 STRAP CD14 GPX3 RPL9 UBB AZGP1 GLUL PFN2 ISG20 RCAN1 UBC ADAM19 ITGA5 CCL2 RALB LGALS1 MAP1B IFITM2 STAB1 GBP2 ICAM1 FOS TSPO BIRC3 PHACTR1 PLEK STING1 NABP1 NECTIN2 RPL5 RPS3 PDZK1IP1 CRTAP LOC102723407 COMT FABP4 CD7 IRF2BP2 LILRB4 PLD4 H2AZ2 PTPRF BCL2A1 PTPN7 HMGN1 LIMS2 RGS5 MRPL51 JAK1 SCPEP1 TUBB ADA SOD1 RPL13A CYB5R3 KLF4 UBE2J1 PHB2 RPL3 TPM2 UPP1 NOTCH3 TPP1 RAD51AP1 PYCARD S100A10 IL6ST RPL26 CALM2 LY86 SPOCK2 RPL27A SPARC CCND2 ADAP2 C1orf54 PDLIM5 ZFAT RPS5 PLBD1 ATAD2 NOP53 LMAN1 PPDPF RPS26 CSRP2 MYL12A ACP2 JAML RUBCN CCL4L2 C1QA DRAM1 LSP1 LDHA EMB TGFB1I1 PHLDA1 FKBP4 CRIP2 TAP1 GTSE1 MYL6 PFDN2 TNFRSF1B TLR7 ARRB2 PPP1R18 PLPP1 CLEC2D RPL23A LRRC25 CYTIP TNFAIP3 FTL MGP EEF1B2 ARHGAP15 COL6A1 RSU1 TYMS IFI44L SAC3D1 PPIA JPT1 PRMT9 VIM LAPTM5 NCF4 RTL8C S100A9 ATP5F1C ACTA2 TFAP2A HSPA1B CITED2 NR3C1 EPB41L3 KIF22 COL6A2 TREM2 CAVIN3 CORO1C MGST2 TASL IFI30 LCK CDKN2D ERG28 VEGFB CREG1 YWHAQ CTSH CNN2 RPS18 PRCP CCN2 CLEC14A FGL2 TAGLN2 MAP3K8 DUSP4 TNFSF13 STK17B RPL29 MPP1 SLAMF8 PLAUR CCT5 CD55 TXNDC17 EHD2 MYL9 NQO1 RBKS GMNN NCOA7 GPNMB NR4A2 CYB5A SYNE2 RBM17 RPS6KA4 CCL3 CKS2 SLC20A1 SOCS3 APOLD1 PHACTR2 SASH3 RPS20 VGLL4 SELENOK SKP1 CAPG RPL7 TNFRSF17 NPC2 MFGE8 SELPLG KCTD12 KDM6B MAD2L1 PDLIM1 ACAP1 PLXDC1 ATP5PF EPHX1 ICOS SNRPG SLC8A1 NFKBIA SEC11C FAM114A1 CKAP2 TCEAL9 ADA2 TGFBR2 RBM47 ATF3 DIPK2B PTPRC AP1S2 CHMP1B GPX1 CENPN MTA1 GM2A FBN1 FILIP1L PLAC9 DDIT4 ADAM12 CXCL13 EPAS1 INSR CDK1 RNASE1 RHOG IL1RN MT2A EZR SLC40A1 PDLIM7 PRC1 CPNE5 POLB TMSB4X HLA-DMB CYRIA ACTN4 DCN LEPROTL1 CDCA3 LITAF MYD88 MCTP1 ALOX5AP SHISA5 TJP1 CD3D VAMP5 HLA-DRB1 TNFSF13B MRPS15 TBC1D4 SLAMF1 CD2AP MDH2 CORO1B NR4A3 ELK3 PTPN1 RPL4 UNC93B1 SLC2A3 CXCL16 PAFAH1B3 TXNDC11 ADCY4 PLVAP APBB1IP MSR1 SIDT1 HDLBP STK4 KPNA2 MYBL2 NCF2 LAG3 RPL39L MORF4L1 LAT COX7A1 DHFR SELENOP ATF5 EMCN BNIP3L RPS2 SIRPG HMGB2 MIDN CHD9 GNB4 NOSTRIN H2AX CDKN1B IFIT2 SGK1 RUBCNL FAU MAD2L2 HEG1 PBXIP1 ITM2B MYLK ADGRE5 IGSF6 CCNA2 CDC20 SNRPB EHD4 CTSC IGFBP3 GSTP1 SNX6 CHST12 SULF2 FASN GBP1 GNA15 CXCL12 SVIL CLSPN CLIC4 PLPP5 RPS25 HSPB1 FYB1 CFH NFIA GK APLP2 ITGB2 IRF7 ARHGAP29 TIE1 PPFIBP1 BANF1 SPRY1 IRX3 PFN1 FCGR2B CLN8 PIK3R3 DSC2 HSPG2 OCIAD2 LILRB1 KDELR2 GLRX ARHGAP18 CXCL2 GABARAP DDX5 PRDX2 ANGPTL2 PILRA VSIG4 JCHAIN BACE2 SYPL1 SCD SLCO2B1 WSB1 ATOX1 TNFRSF12A S100A4 NINJ1 CTHRC1 TSHZ2 S100A6 ANXA5 SSR3 MDK CYP1B1 ERP29 MTCH2 NME4 CD247 ARL4C OAZ2 PICALM LILRB2 LGALS3BP CD27 CARD16 SELL MGLL PIM2 SIGLEC1 NAPSA DNAJC9 RCN1 CD48 OFD1 CPE NPL SERPINB6 CXCR3 FEN1 CARHSP1 FOXP1 CCNB1 GSTO1 SARAF ADD3 MSN MESP1 CD52 SERPING1 PTMA SLC25A5 LYN RPS15 RNF149 CENPF POMP ENO1 GADD45B PDCD5 TNFRSF18 PSMB5 MRPS26 H2AZ1 CD19 SLC11A1 F2R CYRIB ICAM3 FOSL2 PRSS8 SAMSN1 MX1 CEMIP2 ANP32E CD81 BID AHCY CRISPLD2 RNF13 MYCT1 CTSK CCR7 CTNNA1 MZT1 GZMB HNMT A2M SCT GAPDH KIFC1 THY1 CD320 CSF1R FKBP10 IL33 MNDA CDH5 TFPI SPATS2L DSTN S100A13 LAT2 ATP1B1 IFI6 LUM CD24 EID1 GINM1 HTATIP2 LEPROT IGFBP7 YWHAB GRN UBE2D2 RGCC DOK2 SAT1 TCEAL4 ID3 RAN HERPUD1 HLA-DQA1 ACVRL1 TIGIT SMIM5 THEMIS2 NCOA4 HTRA1 NCOR2 DLC1 PTCRA ADAMTS9 BATF RASSF4 RPS3A SH2D2A PMP22 EMILIN1 GNG11 CD63 FSCN1 PLD3 EFNA1 PLXDC2 TNFAIP8 GLA TYROBP CENPE OAZ1 TBC1D8 CCNI ATG5 P4HB MZB1 EFEMP2 N4BP2L1 SPCS1 CCT6A PAXX SSR4 B4GALT1 TCF7L2 LGALS3 TMEM106C HLA-B ACTB BAIAP2 CKS1B DUSP1 LMNA ITGB1 WAS GNG2 COL3A1 BCAM RNF130 RGS16 SPDEF GPR183 TACSTD2 ELF1 SPINT2 DNAJC7 FOSB C5AR1 JUN VWA1 HSP90B1 ETS1 MS4A4A TRAF3IP3 RPL18A SERTAD1 MYL12B RRM2 PLPP3 PRKCB SMIM22 DHRS7 PHF19 DDX39A FDPS PRDM1 WARS1 RPL39 HDAC2 CXCR6 ID2 LMCD1 IL18 DEF6 SDC2 DBI SERINC2 RNASET2 RPL32 OGT CD83 SYK CTSL JSRP1 METRNL CENPM SFRP2 CD86 PON2 RHOC SMC3 PALLD SERPINF1 CCL4 CDCA8 C11orf96 MAP1A RRBP1 FPR3 NID1 TNFRSF14 MCOLN1 RASD1 ETS2 KRT8 TPX2 OLR1 CYBA NEK8 CORO1A SEC61B TINAGL1 SP100 MFAP4 CSF2RB RASSF2 IGLL5 PKIG ATP6V1F CMIP COL5A2 VKORC1 STX11 RPLP0 PLXND1 PTK2 DBNL COTL1 UBE2C CPVL SMPD3 CNN3 TXN CD9 GAPT PARVA DNMT1 PECAM1 BST2 HLA-A PTAFR ZEB2 AREG NUF2 S1PR1 PRKCD TACC1 MCM7 MXD1 CFI HOOK2 C1R MAL2 COL1A1 IL10RA SNX10 SLC7A5 UACA GGT5 BRI3 EGFL7 SAE1 PIM3 ENG RHOB SPIB SLC15A4 DMXL2 LCP1 ANKRD11 ERN1 FAM167B GMFG BANK1 LIMD2 ZG16B COMMD6 GPSM3 RBP7 SLPI RAB25 LIMS1 DPT CD37 CD4 CD36 ATG101 POLD4 FCGR2A C1S FCER1G SCAMP5 RPS10 GNG7 B2M HIF1A EFHD2 PYCR1 LRRC26 PEBP1 PRDX1 AQP1 CYBRD1 HLA-DRB5 CLEC2B ZFP36L1 QKI MMP19 VDAC2 UBA2 FKBP11 STK17A TPD52L1 SF1 CALHM6 GEM TYMP IGFBP6 ZFAND5 RPL23 TFG TMEM176A PCOLCE NRN1 ALOX5 H1-2 RHEX RARRES2 WDFY4 MS4A1 RPS8 GGCT ECE1 TGFBI LRP1 PTPRB LIPA OLFML3 CYYR1 KLRD1 PNP SLC31A2 TENT5C NKG7 CCN1 LDLRAD4 PTTG1IP TBC1D10C ARF4 RPL28 GRINA FCGR1A CYBB ARPC1A IL3RA CD5 PNISR RGS1 H3-3B TCL1A UGCG ASF1B DTYMK GIMAP7 PIK3IP1 BLNK TSPAN7 NDUFA12 TMEM255B EGLN3 COXFA4L3 PPIC SH3BP5 NPDC1 SLAMF7 PSMB9 HNRNPAB ADGRL4 H1-3 PGRMC1 CST3 TGM2 IDS LYZ PHLDA2 BTG1 TMEM123 GSN TMPO LGMN PHPT1 BNIP3 CSF3R VWF SERPINA1
Column: Table3.xlsx-Sheet3-Unnamed_6

Genes (460): TNFRSF11B COL5A2 GLP2R KISS1 FLT1 HLA-B DSG1 OMD DSG2 HLA-G CORT UCN GPHA2 FZD6 COL4A3 ADIPOQ TNFSF10 GALR2 FLT3 NOTCH2 WNT4 SSTR1 FFAR2 PMCH CSF2 IFNE CXCL1 L1CAM COL24A1 NPR2 ICAM1 CCL16 FGFR1 CD74 ESAM CSF1 CXCR1 VTN CMKLR2 TNFSF11 COL8A1 PODXL RSPO2 EPHA8 ASGR2 AGT EFNA4 FGFR3 WNT5A EFNB2 LAMP1 CCL25 COL14A1 EPHB3 LAIR1 TGFB1 CD40 CLEC2B CD6 EDN2 EFNA5 HLA-DQB2 LILRA4 PDGFRB ADORA3 CXCR2 IL4 COL13A1 FPR3 CEACAM1 CCL8 GCG COL4A6 KIR2DL3 NRG3 PLXNB2 DSC1 PVR ACKR2 GRN COL28A1 PLG NPPA CCL24 EFNA3 EPHB4 PTGER3 EREG ALOX5 CSF1R LGALS9 GPR75 CCR5 CD46 TGFB3 NTF3 CD99 PF4 LGR5 GHRHR EPHA2 THY1 PROS1 PDGFA HLA-C FCGR2A CXCL12 CXCL2 PTN NRG1 FGF10 BMP7 LEFTY1 KLRB1 COPA SELP COL20A1 COL15A1 TNF FLT4 ICAM2 COL19A1 GIP WNT7A CXCL5 IGF1 NTSR1 GAST CRLF2 NAMPT FGFR2 CXCR6 IL15 PLXNC1 COL5A3 XCL1 TNFRSF13C TNFRSF1B COL7A1 OXT CER1 NRP1 IDE PPY CCL3 CD40LG COL16A1 F10 NPR3 IL1B TFRC TNFSF4 CCR4 TTR FPR2 SIRPA GRP BTC GDF9 CD80 COL11A1 ARTN HGF TNFSF9 CD55 COL9A3 APELA HLA-DPB1 CADM1 AGRP VEGFA MMP2 CCL4L2 ERBB3 TFF1 CXCL11 COL18A1 VWF MST1 PDGFB CMKLR1 C5 TNFSF18 COL11A2 GPR25 PTPRC ADCYAP1 LGR4 COL10A1 FBN1 CALCA COL5A1 FZD9 LTA BDNF GDF11 CCK CD52 CCR3 TBXA2R DLL3 ACKR1 RLN1 TNFRSF10C PLAUR CTLA4 TNFRSF10A ACVR2A FN1 ADORA2B FAM3C CADM3 TNFRSF1A GPR37L1 COL3A1 TNFSF14 WNT1 TNC CXCL13 TNFSF15 HLA-A DLK1 SCGB3A1 ICOSLG ADORA2A MDK MADCAM1 CCR2 ERBB4 GH1 COL26A1 EFNA1 PRL CCL5 BTLA CD70 CXCL8 EGF CD160 TGFB2 COL4A4 CCR6 EPHA3 CSF3 TEK THBS1 IAPP IL37 EGFR CXCL10 HLA-E MET COL12A1 FCER2 COL2A1 EPHB1 TNFRSF8 IGFL2 TG COL22A1 ADORA1 ROS1 LAMA3 PDCD1 ADGRL1 SELE CD48 WNT3A PLA2G2A TSLP WNT7B DLL4 DLL1 CHRNA7 SEMA5A NCR3 NGFR EPO COL4A1 RLN3 NOTCH1 EDA LHB JAG1 COL6A2 FGF2 QRFP PECAM1 COL1A2 CCR10 CD2 CEACAM6 GRIN2D HLA-DPA1 GHRH LEFTY2 ADGRG5 GRIN2B ANXA1 NTF4 COL9A1 CALCB INHA IL13 LAMC1 TNFRSF10B FGFR4 CXADR CCR1 JAM2 ICAM4 INHBE CEACAM5 COL6A3 LRP6 AXL LEP IGF2 DSC2 FGF1 SELL MIF SPN IGFL3 VCAM1 FGF18 CCL3L3 CD47 CCL2 KDR SEMA3E CNR2 CX3CR1 MERTK TNFSF13 JAM3 PDGFRA RSPO1 CD72 CCR7 CCL21 NGF EPHA1 WNT2 PTHLH TNFRSF13B C3 CCL19 EPHB2 COL4A2 DPP4 KLRG2 IGFL1 COL8A2 IFNG COL6A5 NRTN CSPG4 ANGPT2 WNT3 GP1BA TYRO3 CDH1 INSL3 CRTAM HCRT ADGRV1 COL17A1 RSPO4 PPBP PTGIR GPR19 VGF ICAM3 NTRK1 IL16 WNT2B CD27 ACE2 GRIN2A XCR1 PGRMC2 CCR8 IL6 FGF17 CD1D APP LTBR FGF5 FZD7 RYK SAA1 CD28 SEMA7A EFNA2 CCN6 CCL11 ACKR3 IFNL1 GPR42 ADRB2 EPHA4 CCL22 COL27A1 NPR1 PLD2 THPO EPOR TNFSF12 KIT COL1A1 LRP5 NMU BMP2 NCAM1 CXCL17 CCL1 APLNR COL21A1 HLA-F CCL4 RLN2 FGF19 CCL7 HLA-DRB1 CD200 COL4A5 NRG2 RSPO3 BMP8B CGA CD44 C5AR1 COL6A6 TNFRSF17 F11R TIMP1 NRP2 GPR37 COL6A1 VSTM1 CRHR2 CXCL3 CXCR3 FGF7 POMC NOTCH3 CD8A EPHB6 CCRL2 PLXNB1 SEMA4A SCT NOTCH4 GDNF FAS SPP1 PYY CALCR COL9A2
Column: Table4.xlsx-Sheet4-Unnamed_4

Genes (457): SEMA3C ROR2 KIR2DL1 CAMP IDE XCL2 IGF2R RSPO2 FGF8 IGF1R CD209 C5AR1 TNFSF13 GDF6 FGF5 RIPK1 TGFA FGF9 SELE RAET1G PTN IL22 GDF3 NTRK3 JAG2 EPB41L1 TGFBR3 RSPO3 QRFPR NOTCH4 PDGFRA PLXND1 NPR1 MIF CRIPTO FPR1 IL4 SMO FGFR1 ANGPT1 SST CXCL9 IL15 CCL3 TNFRSF4 CSF1R EPOR COPA CALCR TNFSF13B GHRHR CADM1 KIR2DL3 KISS1R SEMA4D CXCR5 IL21 CCL19 VEGFC NPY1R IL33 BAG6 NPY5R RAET1E AGER IL17A TNFRSF25 IL7 CD22 CCKBR CD70 DDR1 NPR2 EPHA1 SIGLEC1 CNTF GLG1 SCGB3A1 MST1R TGFB1 GRIN2B OGN TNFRSF14 CLEC4M WNT5B SEMA4G EGF HBEGF DSC1 WNT3A C3AR1 NAMPT AIMP1 ACKR4 SPN HAVCR2 IL37 ENHO JAG1 EPHA2 MRC2 FLT1 CD96 RXFP1 VEGFA KLRF1 LGR4 PTPRK EDA2R CD274 RSPO4 NPR3 WNT1 EPHA4 MARCO AXL FZD1 KL PTPRS CXCL6 MRC1 EPHB3 PILRA CD80 CCR9 BMP5 VSTM1 GPR35 FAS FZD4 COLEC12 NOTCH1 WNT4 ITGAL FPR2 CD226 KDR DLL4 KLRK1 NODAL CD36 GPRC5D PDCD1LG2 GDNF BMP2 EPHA3 TMEM219 NTF4 WNT7A SEMA3F FZD3 CCL26 ACVR2B EPHA5 LILRB1 CCL23 CXCL12 DSG2 CD200R1 PDGFC CR2 TNFRSF17 SEMA6D SSTR1 IL6 GCG CD44 PDGFD SIRPA PRL EPGN FASLG EFNA5 WNT2 SIGLEC10 SELPLG CCR4 FLT3LG CD83 MPL CCR7 IL17F DSC2 ICOS NGFR TNFSF9 SIRPG ALB RETN CXCR1 IL17C ADGRE5 APLNR ANTXR1 MC4R ADRB2 EFNB2 CELSR3 BST2 CD24 APP CCL4L2 CLEC2D BDNF ROR1 GHR IL11 HLA-E IL15RA FGFRL1 EPHA8 ERBB4 VIPR2 ULBP2 PTGER4 SEMA4C LRP1 IL26 FZD5 EPHB1 KLRC1 IL24 NOTCH3 CCL17 CCL2 ALCAM LSR TNFRSF1A LGR6 ACKR3 FCRL4 F11R ALOX5AP SLAMF1 CRHR2 PGF RARRES2 GDF7 CCR3 PTH1R EPHA7 NCR3LG1 FLT4 CD244 HRH4 LTB CXCR2 CSF2 OXTR ADM2 TIGIT GRPR EPHB2 PRLR ULBP3 GPI TNFSF11 GDF5 TNFRSF12A CCL14 TNFRSF10D NTRK2 CEACAM1 DLL3 GDF10 CSF1 GPR152 TNF PDGFRB TNFRSF1B IL20 GRN CEACAM6 IL16 TNFRSF18 PLAUR VEGFB IGFLR1 CCL4 IL1RN JAM3 VIPR1 GRIN2C BMP6 CCL3L3 SORT1 FGFR2 SELL EGFR WNT3 CCL20 CCL28 BTC NTS CXCR4 FGFR4 PLXNB3 ANGPT4 IL34 AREG BMPR1A TYRO3 FPR3 ERBB3 PSAP ENTPD1 CKLF FZD2 APLN EFNA4 GAL IL1A DPP4 PTH2R FZD10 FAM3C RSPO1 LTBR LILRB4 ACKR1 CCL15 SEMA7A DLK1 KIR3DL2 BMP7 NMUR1 FGFR3 MCHR1 MICB DAG1 NPPC CCL11 OSM HEBP1 LCK HGF CCR10 CLCF1 IL13 TNFSF8 TEK WNT11 RAET1L CCR2 CSF3R NCAM1 LHCGR FGF7 ADGRV1 BMP8A ADGRG3 CXCL16 MICA CCR1 CD34 HCRTR2 CCR8 NOTCH2 KLRC2 CD177 YARS1 CCL5 INHBE CSF3 ARF1 CCL8 KITLG ALK IL36RN CD1D CCL18 CD86 SEMA3A BMP4 EFNB3 SLURP1 TNFRSF9 IL1RAPL1 NRG4 SLC1A5 CX3CL1 RYK EPHA6 SORL1 GPRC5B ULBP1 UCN2 KIR3DL1 PTPRR TNFSF10 CADM4 CELSR2 AGTR1 EFNB1 INHBB FAM3B MCHR2 P2RY6 CXCL5 GDF11 NTF3 CNR2 EDAR ADCYAP1R1 NETO2 LIF CCL7 MS4A4A GHRL TNFRSF11A RPS19 INSL3 INHBA CD47 EDNRA IL18 WNT5A CCL27 ADGRG5 NTRK1 CD58 IL1B KLRG1 HRH1 ESAM NRG1 EFNA3 IL2 MET IL10 LDLR FGF23 MC1R L1CAM CD40LG LEPR XCL1 DSC3 IL19 PTPRZ1 ADIPOQ IL13RA2 SLC7A1 XPR1 ADM LILRB2 CCL13 CCR5 ASGR1 CXCR3 C5AR2 EPHB4 CD38 GAS6 GPHA2 FZD8 CEACAM5
Column: Table4.xlsx-Sheet4-Unnamed_5

Genes (58): EFNA1 LAIR1 EPHB2 PTPRC CXCL12 NRP1 CCL3 DPP4 ANXA1 PROS1 CMKLR2 CD72 CD28 CXCL11 CD80 CD160 HLA-DPB1 CD40 CSF1R CCL22 SELP TNFRSF1B CCL5 CCR1 TNFRSF17 FCER2 ANGPT2 TNF IL15 NGFR PDGFRB CD48 ADORA3 PECAM1 ICAM1 SELL CXCR3 CXCL10 CCL2 AXL TNFSF14 CXCL13 CCR2 NOTCH1 CCR4 HLA-F TNFSF13 LTA BTLA CTLA4 PDGFRA TNFSF4 PDCD1 PDGFB TNFRSF13B CCR7 CCL21 JAG1
Column: Table5.xlsx-Sheet5-Unnamed_2

Genes (57): CD244 SEMA4D TNFSF13 CD274 TEK BDNF GRN SELPLG CCL7 INSL3 FPR1 CCR4 CSF1 FPR3 CCL13 KIR3DL1 CXCL9 TNFRSF4 EPHA1 EFNB1 IL15RA CD86 ICOS PDGFRB TNFRSF14 CCL26 PDGFD CD80 CCR1 CXCR4 GAS6 CD40LG CCR2 PGF CXCL12 CCL18 LILRB4 CCL8 RARRES2 CR2 PDGFC SPN TNFSF13B ENTPD1 CXCR3 LILRB1 CXCR5 CCR7 CD38 CCL17 CCL19 CD22 AXL TNFRSF1B CCL23 JAG2 NOTCH3
Column: Table5.xlsx-Sheet5-Unnamed_3

Paper: PMC12185476
